Paper: PMC6985254
Source: Rummagene, which extracts columns of genes from supplementary tables. Genes are given as human symbols even where the study used another organism, and not in the table's order.

Column: 41421_2019_138_MOESM3_ESM.xlsx-Table_S2-Table_S2_Gene_distribution_of_neighboring_the_unchanged_genes
Caption: belonged mainly to the newly changed and unchanged groups (Fig. 3a and Supplementary Table **S2**)  Supplementary Table S2
Genes (439): A2M, AAGAB, ABAT, ABLIM3, ACHE, ACKR3, ACP1, ACP3, ACSL5, ACTB, ACTN3, ADCY10, ADCY8, ADGRB1, ADH4, ADO, ADSS2, AGXT2, AHCYL1, AK2, AKR1B1, AKT1, ALAS2, ALCAM, ALDH1A1, ALDH1L1, ALDH3A1, ALDH3B1, ALG12, ALG5, ALYREF, AMDHD2, ANAPC1, APC, AR, ARG2, ARSB, ASPA, ATF6, ATP5PB, ATP6V0A1, ATP6V0D2, ATP6V1C1, ATP6V1G2, ATP6V1H, B3GALNT1, B3GALT4, B3GNT6, BAD, BBOX1, BDH1, BDKRB1, BIRC3, BMP4, BMP6, BMP7, BRAF, C5AR1, CACNG3, CAMK2B, CAMK4, CASP3, CASP7, CAT, CCL20, CCL25, CCL28, CCNG1, CCR3, CCR7, CD47, CD48, CD79A, CD79B, CD80, CDC25A, CDH1, CDK2, CDS2, CHD8, CHKB, CHMP1B, CHMP5, CHRNA3, CHST11, CKMT2, CKS2, CLASP2, CLIP2, COASY, CRLS1, CRY1, CRY2, CSNK1D, CSNK2A1, CTBP1, CTSB, CTSH, CTSL, CTSS, CTU2, CXCL12, CXCR3, CYCS, CYP27B1, CYP2R1, CYP2U1, DAD1, DAPK1, DCK, DCXR, DDR1, DEGS1, DHDDS, DHFR, DLK1, DNAJB12, DNAJC10, DNMT3A, DOT1L, DUSP5, DUT, DYNC1LI2, DYNLL1, ECHS1, ECSIT, EFNA2, EFNA3, EIF1, EIF2AK2, EIF2B3, EIF4B, ELOA, ENO2, ENPP1, ENPP3, ENTPD3, ENTPD6, EPHA1, EPHX1, EPN1, ERO1B, ESAM, ESPN, EXT1, F2RL1, FABP2, FADD, FAS, FBXO2, FBXO6, FCGR2B, FCGR3A, FGA, FGD3, FGF1, FGF9, FLT3, FMO5, FOXA2, FPGT, FUT7, FXYD7, GAL, GALNT2, GALNT3, GBE1, GEMIN4, GEMIN6, GHRHR, GLO1, GLYCTK, GMPPB, GNB2, GNB3, GNMT, GPI, GRB14, GRPR, GSK3A, GSN, GSTA3, GSTA4, GSTM3, GSTM4, GSTM5, GSTO1, GSTP1, GSTT2, GUCA1B, GUCY1B1, HAGH, HAO1, HDAC2, HEXA, HGS, HSD17B1, HSD17B6, HSPB1, HYAL1, ICOSLG, IDH2, IDH3A, IFIH1, IFIT1, IFNG, IGFBP5, IKBKB, IKBKE, IL22RA2, IL2RB, IL6ST, IL7R, IL9R, IMPA2, IMPDH1, IRF7, IRS2, ISG15, ISYNA1, ITGA1, ITGA4, ITGAE, ITGAM, ITGB2, ITGB7, ITK, ITPKA, ITPR1, ITPR3, JUND, KCNA1, KCNA2, KCNAB2, KDR, KDSR, KIF11, KMT5C, LCLAT1, LDHC, LIMK2, LIPA, LLGL1, LPAR1, LTA4H, MAOB, MAP2K6, MAP2K7, MAP4K2, MARCKSL1, MCCC2, MDM4, MGST2, MGST3, MLYCD, MOCS2, MTFMT, MTHFD1, MYH13, NAE1, NAGA, NAP1L1, NAT1, NAT2, NCK1, NECTIN4, NGFR, NME6, NMU, NOP10, NPY, NR3C2, NRIP1, NRXN2, NRXN3, NTNG1, NUDT12, NUDT6, NUDT9, NUP133, NUP88, OLAH, OXSM, P4HA2, P4HA3, PAH, PAIP1, PAIP2, PARVA, PAWR, PCYT1A, PDE3B, PDE4B, PDE4D, PDE6D, PDHA1, PDIA6, PDXK, PF4, PFAS, PFKFB4, PFN2, PHKB, PI4K2B, PI4KB, PIGA, PIGB, PIGQ, PIGS, PIGV, PIGZ, PIP5K1A, PLA2G12A, PLA2G2A, PLA2G2D, PLCD1, PLK2, PLPP1, PLXNB3, PML, PNPO, POLD3, POLD4, POLR2A, POLR2C, POLR2F, POLR2J, POLR3C, POLR3K, PPA1, PPARA, PPCS, PPP1R3D, PPP2R2D, PPP2R5B, PRIM1, PRKAB2, PRKAR1A, PRPS1, PSMC3IP, PTAFR, PTPRF, PTPRJ, PTPRM, RAB11FIP2, RAP1A, RBKS, RELN, RFX5, RGN, RIGI, RILP, RIPK3, RPH3AL, RPS14, RPS6KB1, RRM2, SAP18, SAR1A, SCARB1, SCIN, SCNN1G, SDC2, SDCBP, SEC61G, SELENOW, SEMA4F, SERPINA5, SFRP5, SH3GLB2, SKP2, SLC15A1, SLC27A5, SLC5A5, SMAD5, SMAD7, SNCAIP, SOCS1, SOCS2, SOD1, SOD2, SPP1, SPRY2, SRC, SRD5A2, SREBF1, SSR1, SSR2, ST3GAL3, ST3GAL6, ST6GALNAC1, STAM, STAT5A, STAT5B, STK11, STK3, STX3, SUCLG2, SUMF1, SYNJ2, TACR1, TACR2, TFF3, TGM2, THBD, THOC7, THY1, TJP2, TLR4, TNFRSF13B, TNFRSF1B, TNFRSF9, TNFSF4, TPI1, TPM3, TRAF6, TRIP10, TRIP4, TSG101, UBE2D2, UBE2D3, UBE2D4, UBR5, UCP1, UFD1, UTS2, VAV2, VAV3, VPS37C, VPS4A, VTN, WASF1, WEE1, WWP1, XCL1, YWHAQ, ZFYVE16, ZNHIT3, ZYX
